Paper: PMC8869293
Source: Rummagene, which extracts columns of genes from supplementary tables. Genes are given as human symbols even where the study used another organism, and not in the table's order.

Column: biomedicines-10-00238.nxml--Protein
Caption: upregulated proteins in each HPL-derived sample, together with their corresponding functions, are listed in **Table A2**  Top-20 proteins enriched in HPL. According to the log2 fold-change (relative to the add-back of TSEC-EVs and TSEC soluble fractions) of proteins, the 20 most upregulated targets for each sample are compiled. Function descriptions were extracted and modified from the Uniprot database [31]CXCL7G6PIPGS1PROF1PEDFFETUATAGL2A1AG1TRFEHEMOALBUA1ATPGK1CAH2ZA2GLUMKAINCFABRET4TTHYC1QCC1QAC4BPBC4BPAHV146C1QBTSP1C1SC1RDUS29PROSIGHMLG3BPGRP2PLF4PRG4FCN2CD5LFA5HV374HV333ICAM2GSTP1MYH14GIT1CD9GTR3MYH9ITB6MYH11ANO6FRIHITA2BCD36KATL2CD47ML12AVWFCTL1SPTN1EF1DHV102FILA2K1C10K2C5K22EHOOK3TYPHTHIOGNA13PSA3K1C9K2C6BTRI23K1C16K2C1NEXNMASP2
Genes (40): ACAA1, AHSG, ANO6, AZGP1, C1QA, C1QB, C1QC, C1R, C1S, C4BPA, C4BPB, CD36, CD47, CD5L, CD9, CFB, EEF1D, ERVMER34-1, FCN2, GIT1, GNA13, GSTP1, HOOK3, ICAM2, LUM, MASP2, MYH11, MYH14, MYH9, NEXN, ORM1, PGK1, PGS1, PPBP, PRG4, PROS1, SERPINA1, SERPINF1, SLC44A1, VWF
